Source: Rummagene, which extracts columns of genes from supplementary tables. Genes are given as human symbols even where the study used another organism, and not in the table's order.

Genes (2330): LARP7 SAP130 MCC TLR10 DAP3 SPATA13 HCN1 SH2B1 TAF1C FLCN MINK1 TNPO1 PARP11 IFT43 PSD LMTK1 BCOR CUBN SPPL2B HNF1A LMTK3 USP48 LCAT BRSK1 ZYG11B POLR3E SLC19A3 WDR82 MAZ ADGRA2 TNFAIP2 MED1 NAE1 CLIC6 ZC3H3 FOXG1 DSP USP34 STX17 ANKDD1A MS4A6A BCL3 HIF1A PTPRZ1 GPD1 LRP2 NPAS3 GGA3 ABCA2 SYNE2 GPRIN1 OR51B2 SRPK2 HS3ST4 DQX1 METTL2B DNPH1 SLC6A11 GCHFR DLC1 GFPT2 ZFP64 CIROZ LOX SPEG FRMD3 NR1H2 AXIN1 TNC PRKN IRX4 ADAMTS5 CREB1 TTN ATP2C2 SACK1D C18orf63 PER3 SLC12A7 DNPEP PIK3R3 CBX2 ANKRD55 UPF3A DAG1 CYP4Z1 STRA8 RANGAP1 DNASE1L2 DCAF4L2 ZNF367 COL9A1 TNNT3 KLF7 LHX1 ABCF2 ZNF777 JPH2 HRG FAM47B SMC5 MAP7D3 ATP1A1 ZNF615 MUC4 RASA1 ZNF512 GRID1 KL WNT16 DENND2B SULT1A1 PRR11 COX6B1 CLCN4 ACD APOO MYBPC2 PTCHD1 HSPA12A KNTC1 HMGA2 SNCB SHANK2 GIPC3 FBN2 OGA CES1 ZNF106 SLC12A6 CREB5 ARHGDIA EXT2 LIPI FREM1 PTCHD3 CACNA1A WARS1 GLP1R GORASP2 SYT7 TGIF1 NOAZFP CDH10 ZBTB12 MSH6 ASB14 CRISPLD2 DOCK1 FOXI3 EPC2 CLEC4G DACT3 CDHR3 SLC13A4 RECQL4 SEC16A IRGQ OBI1 HCN4 OR6P1 DPH5 PTPMT1 ATG10 ZFYVE9 OSBPL5 KIF15 NYAP1 EML6 MET PAPPA SLC26A5 CSMD2 SNAP91 ATXN1L PTPRF MIDN AKAP1 ZNF133 KIF18B VPS35L HADHA RGS6 CFAP61 MRPL1 COPS4 ZBTB49 TET1 CCND1 CKAP4 CDC14A DNAAF8 ELAPOR2 SECTM1 KCNU1 ZNF496 MED15 ZC3H7B CACNG6 OPA1 RNF103 CCNP SNF8 PLK2 COPE KHDRBS2 MOGS TENT5B ZDHHC13 TNKS CENPH CELSR1 THSD4 COL7A1 RPL36A LTBP4 NRDC TTYH1 LENG8 COQ5 PCK1 IFT140 FAM120A DPYD OR6M1 SPICE1 DUSP16 ING4 AP1G1 CDC45 HACD4 RASIP1 SGO1 EVI5L BICRA FSIP2 TM6SF1 UNC13A VTN CBLC BRSK2 STRADA ANXA1 CTTNBP2 PAK4 CAPN1 GRID2IP ARAP3 RAP2B PRPH2 COG1 CHERP SLC16A11 OR51B4 VWF SAMD10 CTSL ZDHHC19 ARMC6 MAST3 PSMD8 SLC6A9 ARHGAP9 PLXND1 CRTC3 WDR81 MTCL1 NRTN FER1L6 ZC2HC1C PI4KA SPAG6 INPP1 OSGIN1 DAND5 SPI1 PC KATNBL1 MYOM3 TNS2 VARS2 ADAM9 SAFB ULK3 KCNA5 ASPH DNAI3 ADAMTS9 MAPK8IP1 EIF3E CABP2 SPAST PEX7 CELSR2 CYP3A5 CUX2 OIT3 NDST3 LRRC7 SLCO6A1 TET3 CCDC86 FAM111B MAMDC4 BCL2L2 KRCC1 CREBBP ZDHHC23 ARL1 PLXNA1 MYO15B TRMT2B BCL7C SPIRE1 PARP10 HTR4 HOXB3 DDX51 SEC22B PHF21B PDLIM7 PLCH2 PRSS53 RRN3 SPATA19 SBNO1 CASS4 TYK2 CD37 TPM1 MICALL1 LRRK2 TRIM68 MCHR2 CDK5RAP2 ARMC9 UBAP2 ENGASE SARM1 PRDM2 LHCGR PAXIP1 ZSWIM8 DNAJC1 KLHL42 PTPRB SMG6 CLASRP BTBD2 ZNF431 ADGRB2 SCML2 SLC27A3 TBC1D12 NR2C2 MATK USP20 COL11A2 ITIH1 TMX4 CPNE7 STRN ASIC3 KIF26B BDKRB2 ADAMTS12 MCIDAS UNC13B ZMYND8 TFCP2L1 WDR87 AOX1 DCAF11 STAG1 CDH20 TCF20 CCL23 PITPNM3 PALD1 NCS1 TEKTL1 TVP23C USHBP1 NXPE1 SCARF2 IMPA1 BFSP1 RELT SIGLEC8 GIGYF1 LPIN3 LSM14A MBTPS1 ICAM3 AK2 PCDHGB5 IWS1 CR2 CALR TBCB IARS1 ZNF331 CRYL1 SIX4 CST5 XKR6 ADAM8 GOSR2 GRAMD1A KATNIP SLC5A2 SCAF1 MCF2L SEMA5B EPHB6 A4GALT ADAMTSL4 CCT8L2 AGGF1 LEF1 WIPF1 RPL3 IRAK1 CATSPERE KCNAB2 RNF31 EMP2 PPP2R1B GPR149 PWWP2B ADAMTS8 SRCIN1 CLMN PAMR1 ABCB11 HELQ MEX3A SEC11A PPP1R8 CNGB1 UCKL1 SOX21 CYTH2 GRAMD4 PODXL ATP6V1H KCTD16 THOC5 ARL5B LMAN1L ZBTB4 HSP90B1 BAHCC1 LAMA3 CNTN2 EWSR1 TRIP13 PCNX3 CDCP2 PPM1D SPON1 CDKL1 BAG6 SLC16A6 AFM TOLLIP FBXW7 FBXW10 DNAJB5 HOXB13 EMID1 PTCH1 KDM5B ZNF710 G6PD SKOR1 CDCP1 CBLB ARHGEF6 GUCY1B1 AMBN KMT2E GSR ZNF750 DMWD SORCS2 CGREF1 SH3BP1 GPSM1 LSP1 IL20RB SLC44A1 ADCY1 SRRM2 KRIT1 DNAH6 CDC27 RECQL5 MVB12A TRPM5 STK38L FLRT1 ADAP2 SPSB4 ZNF786 KIF23 UPF2 TFF1 PHTF1 WBP1L IRS1 LMO7 NOMO1 SNRNP70 RHO FAM135B PROKR2 LTBP2 ALDH1B1 TP53BP1 KDM4A HORMAD2 ETV3 SLC35E3 CCDC73 SALL1 GOLGA4 PF4V1 SLC18A3 MAGI1 RIPOR2 CBLL2 ROPN1B OR51E2 TRPM2 PLA2G2A PRKD3 ACTL10 COL6A1 ADAMTS2 IGSF9B TCF25 SIX5 SMC4 CCPG1 FLOT1 ZNF865 SMPDL3B MAP1LC3A TBC1D2 MYO1C ADAMTS6 TM9SF2 CD79B CACNA1C ATP10A SEZ6L2 MOV10 EXOC3L4 VASP ZNF836 TTBK2 PSIP1 SLC6A1 STARD10 BHLHE22 PHF2 CDK13 CSPG5 ATL2 MSH2 UGGT2 CLDN20 CLRN3 UNC13C LRRC23 AKT1 C16orf96 TERB2 CARS2 CACNA1E BICDL2 NCK1 GBF1 MBD2 AMER2 LRP1 CYP7B1 PKD1 TIE1 UBTD2 MICU2 TBC1D9 SKP1 GBP2 RCOR1 ZSCAN20 PPIP5K1 GPR88 ADAM29 NKX2-3 LUM CNTN1 BCL11B CHD5 COPZ1 SEC16B LCORL TPO ANK1 FGF14 MAP7D2 CCT5 ACSM1 NEK5 BCL11A PHOSPHO1 KCNA3 DENND5A PKP4 STAB1 QTGAL COL5A1 VPS33B ARPC5L ZC3HAV1 RBFOX1 ESCO2 SCYL3 HEG1 ZC3H11D CHD3 LRBA ZNF43 PRRG1 TMEM52 PDGFRB MYO7A GANC KDM2B NAV3 PROB1 OR10S1 TRIM17 TCF7L2 MAPK8IP2 DNMBP NES TRIM71 BTNL9 USP16 CPSF2 DOCK3 ZFC3H1 CCNA2 OR2W3 MED16 FLYWCH1 COL6A3 VPS9D1 LRIG2 APOBEC1 NT5M CR1L FGF20 LTF SELE CLIP2 RIOK1 NAA25 ZIC1 CLUL1 HPS1 EIF4B MYO10 RPGRIP1 REEP1 CARMIL3 RNF43 ADGRD2 FRMD4A CCDC43 APP SSX1 MRGPRX1 BRPF1 MREG HAVCR2 CD1A MYH8 ITIH5 TGFBR3 BARHL2 SNTN LTN1 ZDHHC8 UBE2B PPP1CA COL6A2 PTPN6 POLB MYL4 GLMP MCEMP1 BANK1 ULK2 ANKFY1 KPNA4 PIGO ADGRF1 AASDH EPG5 MYO6 EGFL6 CEP170B DRC5 NODAL GPR161 DNHD1 INSR ZBTB11 STT3B THOC1 NOTCH3 FXR2 AXL PLXNB3 PRDM14 LGR5 SPTLC1 MS4A3 CHRNA10 TRPM4 RPS29 SYT15 EDRF1 PTCD3 ABCB1 ZAP70 GATA2 CNOT3 HS3ST1 TUBG2 CLEC16A CCNE2 SLC7A9 POLR1A RAB40C IL17RD PRKCA ZNF345 DPM1 MAP4K2 SPATS2L NKPD1 MFRP RSF1 TBCCD1 KLHDC7A CAVIN2 GMFB ITGA9 ATOH1 DLL4 EFHB AP5S1 CETN1 CFAP52 GAD2 NR6A1 BFSP2 ZER1 PAPOLB ILDR2 SUN1 TENM2 NUSAP1 TRPM3 SMARCA4 SRFBP1 ITPR3 ANKH CILP2 ALDH6A1 MAPK9 SPPL3 PHLDB2 DCLK1 PTPRCAP RAVER1 SMAD7 ERC1 SPTLC2 GFPT1 NBAS PTPN4 MCAM MSI2 SLC35F4 SGSM2 MAP1B NBEAL1 DNASE1L1 KIF2A PLEKHM2 ABTB3 SNX1 DNAH10 CAMK2N2 GOLGA1 SLC29A4 EFCAB13 RNF150 KRTCAP3 KLHL30 PRRC2C CORO7 NAP1L4 ASB1 AGXT2 YTHDC1 TOPAZ1 USP30 KAT6A TLK2 ZRANB3 REXO1 ACAD9 JSRP1 SLC6A15 KRTAP11-1 NLRP6 NDUFB5 PTPRS RBMXL1 GMCL2 CLDN19 INPP5F H2BW2 DHX38 SNX33 CPAMD8 TUBGCP5 NCAPH2 FDXR CCKBR ESYT2 DNAH3 ZNF398 UBE2I CASZ1 BCL2A1 INTS1 RNF39 MPG CLDN14 MAN1C1 INTS6L TENM4 ZC3H6 NAPA CCDC81 SV2A ABR YTHDC2 PTPRA LZTS3 NOS1 KCNH1 GALK1 ZNF74 ZFYVE26 EPSTI1 MMGT1 MAF1 SIPA1L2 ZNF79 CXCR1 ZNF771 PDE7B CCDC167 BEGAIN MROH6 ABTB2 KRTAP19-5 OR52E2 TJAP1 PPRC1 GABBR2 ABCA8 GPATCH2 PLEKHB2 DCAF15 MAT1A PCDHB1 ENSA PRRT2 SLC6A6 PKN1 TSNAXIP1 MXRA8 ARFGAP2 DRC11 CCDC40 PROX1 UTS2B PAM SLC4A10 DNAH1 PNLIPRP2 FGF12 KCNB1 TSGA10IP JMJD1C CFAP221 WHRN SEMA4B WDR64 BRF1 RASAL1 NSMCE4A CTSG BUB1 SUV39H2 CCDC50 FAT4 FBXL7 AVPR1A PIP4K2A ANKMY1 RNF216 GYPA APC ZNF671 ZNF354B OSCP1 SLC10A2 MED26 TMEM115 RELN SLC25A35 TOP1MT TRABD RAPGEF4 ANKRD17 IL7R COPA TOP2A SMAD4 MARK3 EPS8L1 KLHL22 PRDM1 SYNPO PSME4 ITPRID2 ARFGEF1 TMC8 FRRS1L WIPI1 KCNG2 IMPDH1 EBPL IAH1 ADARB2 GCLM TKTL2 POU2F3 TYW1 DNAJC11 OR10C1 TXNRD2 TUBA3C PUS7 EIF2AK2 TP73 GUCY1A2 DTX2 CLEC7A PCDH12 IGF2R PLG CDH13 CMIP SPTBN1 PRKDC RAB44 MYO5A SALL3 SLC22A10 ISLR2 LIG1 ASL NACA NUP205 ADAMTS7 LMOD3 PTH2R RAB40B ISYNA1 EFNA4 UTP14C MRPL9 GNB3 BCAM ISL1 IYD TBC1D1 SLC4A9 PRICKLE1 KRTAP5-1 IGF2BP1 KIFAP3 KLHL1 HYDIN OTUB1 NEUROG1 GLG1 OR1N1 CCDC137 LRTM3 ABCA12 ETAA1 GPAM FZD2 NCAM2 C9orf43 DNAJC6 COL3A1 ERBB2 SHISA8 PELI1 ARSA GSN RTN1 LSM11 HAUS5 DEDD SLITRK5 VCAN ACHE HJURP ZBTB20 RGMB USP43 VPS13B ZNF354A DRC2 BMP2K POLD1 ADRB1 PDE10A SSH2 LMAN1 ENTPD5 OR10H4 ASCC1 RNF112 NUP214 EP300 RIN3 AGT ATP2B2 POMGNT1 ELAVL2 SYT6 ESPNL FREM3 SLC22A12 INPP4A NR4A1 SYK ANAPC7 KDM8 PHLDA3 HERC1 PALM2AKAP2 RAP1A TRANK1 TDRD3 SNX16 AARD SLC7A2 FAM181B ACVR2A SPG11 ZNF718 NUP133 RAB23 MNS1 TMEM131 ALDH2 NUDT11 A2M SHPRH PTGDR2 HK2 HACD2 KATNAL2 ZNF469 PRRC2B MEGF8 GARIN5B FGFRL1 NIPBL MARK4 CERS2 WASHC5 MYB B3GNT9 CTDSP1 ERBB3 GPR61 SYMPK RFC2 ATP1A3 CHRNA9 CSN1S1 THUMPD2 SH2D3A ZNF541 FIGN KIF1A GRB7 SYCP2 PLIN4 ERCC6 ILDR1 KCNIP4 BLTP2 ALYREF KRTAP13-4 TLL2 MTM1 MIF4GD CHRM3 FOXK1 SCNN1A CCDC57 PPM1F RBM15B SGSM3 MUC5B CA12 DYNAP SBNO2 TBL3 SLC25A12 SLC4A1AP FHOD1 ARSI AGBL5 NSF SLC9A9 TUT1 TOB2 GLYR1 KANSL1L CLCN1 HMCN1 PKN2 C1orf159 PIK3R5 OPRM1 IL27RA VAV2 OCIAD2 ASNSD1 KLHL4 TYMP AARS2 IL31RA NSUN2 ACTR5 ICAM2 PADI4 SHARPIN ZC3H18 TTC39C ZNF385D OR2J3 CCDC15 ARHGAP44 PALLD ODAPH ITIH3 BOD1L1 PTGS1 ENTPD2 UBE2R2 UBR4 ABI1 KARS1 TMEM132C ATP2A1 CCNF TRIM47 RNF121 PDE1B ADIPOR1 PIKFYVE BLTP3A IFNL1 RGS22 SYNGR3 EDC4 MAP3K4 MLC1 WNT8A USP4 SLC19A1 ZBTB2 PIEZO1 PRKAA1 CLASP1 LRRC8C LARP4B TMEM94 ERBB4 EIF5B EIPR1 SLC5A6 ARIH1 BBS1 H1-1 PLEKHH3 PCSK4 ERG HRNR KIF5A RETREG3 ARL15 RNF157 APOA1 PHC3 MAPKAPK3 TMEM209 WDR24 VDAC3 FEZ2 APLP2 NFIX CPLX3 BEST2 IZUMO4 ZNF451 SEC14L5 IL31 HHLA2 MYO5B ECD CEP95 BNIPL INTU TTYH3 EXO1 ITGB8 SPDL1 SF3A3 THUMPD3 ARNT2 PHETA1 GRM3 HMGB1 GLI2 USP24 TRIM67 NID1 KLK6 ANKHD1 PNPT1 KLF4 DENND4B LAD1 PDK2 GUSB HNRNPU SNX17 UPK1B TSPOAP1 ZNF821 TALDO1 FCRL1 TMEM97 MYPN CYP11B1 ANAPC4 GUCA1A ELP1 MORC4 SRRT MCCC1 ZDHHC11 DNAH2 ACSBG1 FASTKD5 CECR2 RGS9 MYO3A ASB2 ABLIM3 PXDNL PRSS54 PFKFB3 PCDH19 GLIS3 CADM1 ATN1 AGAP2 AP1S1 NGLY1 DOCK4 NPFFR1 ABCA3 ST6GAL1 RPS6KA5 MGAM MIPEP POT1 ARID3B APBA1 DSCAML1 SLC35F5 NOC2L PATJ ZC3H4 RAB3GAP1 SETD1A ZNF835 PLCG2 SPMIP8 ITFG1 CYLD MROH1 PFKL RIPK4 NCOA3 ZSWIM3 RNF207 AP4E1 CSDE1 ASPHD1 SLC35A2 KDM4B PGR SERPINA4 KDM5A ATL3 CCDC14 STAT6 CAMK2G AGMAT NDEL1 KCNMA1 ZNF665 XRRA1 LMOD1 MRPS11 NSL1 LGI4 CRB3 RTL8B ROBO1 TMEM50B ZFP91 FANCG MTR ARHGAP33 AKAP14 TRPV1 PSMD5 HDGFL1 SLC14A1 ADCY10 METTL23 LRRC18 ALPK1 OR51L1 SULT4A1 KIF1C ZC3H13 CNTNAP1 LGR6 ELAPOR1 PHF3 DIABLO SLC8A2 FARP2 DPAGT1 RYR1 N4BP2L2 PIP4K2B OR1S2 PRR5L PDGFRA MFAP1 GUCY2D PRTFDC1 TNFRSF14 IBA57 ADGRD1 TUT7 CACNA1F MAP6 TYRO3 GRHL1 ARHGAP23 TNRC6B SULT1C4 OR52H1 KDM6B GSPT2 GSTM2 ADGRL2 BACE2 MED12L IKBKE SLC34A1 CTPS2 RGMA PCCA HNRNPF DAPK3 OXTR RBP1 TMEM132A CNOT11 VPS8 FBXO21 MGA DARS2 ZNF236 OR4C3 NEMP2 CLSTN3 KLHL17 BIN2 VRK2 EMP1 MAP3K2 C8orf82 RUVBL2 SLITRK6 LTB4R CCNC MTHFR KSR2 DRC8 NHERF4 PERM1 PAX3 L3MBTL4 NACAD GMPPB PCDH1 TRMT10C ARHGEF40 HDAC5 LATS1 ELFN1 ATG4D MYOF PAPLN NSD3 PLA2G6 C22orf42 INIP INPPL1 TRIM8 SHISA6 FERMT1 SRCAP MARVELD3 LYRM9 SBK1 COMMD8 MT1X ZNF716 ISL2 SMG7 FASN SDC1 OBSL1 GASK1A DOCK8 PADI1 AHDC1 FZD5 CAPNS2 GALNT9 LRCH1 PRPF19 NPHP1 KRTAP4-11 CFAP36 FAM13A ZNF362 OR8B12 DTD1 PCDH8 PABPC3 CUEDC2 CARF FEM1A RHOBTB3 TVP23A ING5 PDGFD GINS4 CRACR2B SEMA6D NCOA5 GPD2 XKR5 ASTL ATG2A NUBPL RASGRP2 RELA CCDC68 LRRC8D SDK2 PCDHGA6 ECHDC2 KLHDC9 PLEKHG6 MPP2 LRP4 CLCA2 ANO9 PCGF1 ZNF618 SLC22A9 HTT GRM4 ELOA QNG1 SCAF4 EIF4G1 CHRND GHRHR PHF10 FAM187B LMNTD2 SLC43A1 GPR12 RALGAPB BACH1 ADCY4 TSPAN11 ZNF317 SLC2A2 DDX17 RBM25 SLC16A4 RHOC MDGA2 PCDH9 RASGRF1 ERP44 KEAP1 ARHGAP42 SORCS1 INPP5D COL21A1 ANO7 CDKAL1 ABTB1 CYP21A2 PRAG1 CERT1 LAMA2 FOXI2 CCDC150 SHC1 B3GNT7 GTF2I CD164 PDE7A APC2 GABBR1 TAL2 EIF3G ZNF831 SNX19 SULT1A2 GRM6 USP31 RBM12B B3GALNT2 RBM45 PAN2 PRODH2 ANXA7 CHST6 SKAP1 ABCG1 GABRD STARD13 CCDC28A ADRA1A ADA2 ANAPC5 ZDBF2 ACTR2 SCN4A PTPRN2 BMP6 LINS1 TMT1A CLIP1 ZBED4 ACAP3 PRPF18 UBD APBA2 MNDA PTPRE KMT2A MAML2 MEGF6 GSTA1 FGD1 RPL18 NRP1 HHAT OR5D14 SV2C RAPGEFL1 C3orf80 SPEN TRIM41 MBOAT7 LARP1 CKMT1A DPF3 ARHGEF26 LDB3 SLC18A1 OBSCN FKBP10 TLR3 DAW1 CHRNA1 AXIN2 CLBA1 EFHC2 SLC47A2 GABRG1 POMP A2ML1 DNAH9 PDE1C AK9 CXCL14 CCDC185 PREPL EPHB1 DOP1B TBC1D5 COL4A2 CSMD1 TULP4 UBE2D3 UBASH3B TNPO2 CARD11 LAMA5 DUOX2 ABCC8 BDH2 ISCU WDFY4 GLIPR1 GCAT CAPN12 ASXL2 CRYZ SCLT1 HSD11B2 CANX CXCL16 AHCTF1 MOXD1 SYNE1 DENND1B BLTP1 ZNF395 ARHGEF15 ZNF672 PARL OR2AK2 KIF7 PIP5K1A ZSWIM4 LHFPL5 SUCO SPAG9 GRIN3B SLC20A1 CPNE9 SAMD9L TCF4 RAPGEF6 CEPT1 COL1A2 MBD6 FHIP2B MMD2 TMEM135 DENND1C CST4 IRX1 KAT2B ACAD10 RYR3 MTHFD1L C2CD2 STRA6 LAMC3 GET4 IGDCC4 TCEAL7 R3HDM2 CATSPER2 CCAR1 DPYSL3 RPL3L BBS9 IFRD1 KPNA2 ATP6V1C2 AURKB CRIP2 PTGIS FILIP1L SEZ6L PLD2 BCKDHB BIN1 UCMA FHAD1 NCOR1 DNAAF1 HECTD2 EPHA4 ANO4 MAP2 HEPH KIF20B BRWD1 GPR157 GP2 ICAM5 CDR2L C19orf44 ELANE KPNA1 NTAN1 NOL4L ZACN MC4R CAMK1D UBA6 SLC17A6 TNS1 ALLC TGIF2LX ATP11A AGR3 SHMT1 HIP1R ARID1A C9orf72 PCDHGA12 WDR1 MARF1 OR52E8 MSN TLE4 RYR2 CELSR3 CTIF ACTL8 ADCY5 NELL1 COG4 ZGPAT PARS2 CATSPER1 FSCN2 HIVEP3 GCK ING1 EEFSEC COL4A6 CEP350 FBXL3 ADAM32 ENPP3 SLC45A1 FIS1 SETDB1 ZZEF1 ATG4C PTGER1 RNPEPL1 ELFN2 TMCC1 SLC6A16 SYNJ2 TREX1 ATXN7 PIP5K1C TMEM114 PRR12 PTBP1 NUDT14 NRG2 RCHY1 LCMT2 GABRP JCAD ARPC5 CNOT6L CALHM3 CCT3 NSD2 ZNF516 NAGA VCP TRIP6 PRPF40A TXLNB TMEM44 DNAH7 MSLN ZNF250 VSIG8 PITRM1 NRXN3 FAT3 VIL1 MIGA2 KALRN CHMP5 ZNF202 RNF213 ATP8B4 WDR59 POC1B STXBP2 TNNI1 TMEM132B NEMF TRUB2 CHSY3 NR1H3 COL18A1 ARFIP1 AGAP1 NUP155 MATN2 USP9Y BAX MAP3K10 TAF3 MYBPC3 DAB1 SCRIB PAOX ACADL NRIP2 CEP152 ATXN10 ARHGAP45 PCNX2 SFTPA1 FGA SINHCAF SNRPN MPP3 GAS2L2 MFGE8 AFF1 AHCYL2 PDE4D NEO1 TPRG1L PLCE1 ARHGAP21 NSMCE3 ETV6 PARG GABRG3 MEX3D AFAP1 PCMT1 ASPG TFCP2 ASPM WDR13 AADACL3 KCNN4 SLC12A1 KCNJ12 ROM1 UBQLN1 KTN1 DNTTIP1 SOX13 FCGBP CCDC154 TLE3 MDN1 TRAPPC10 WFIKKN1 ZNF564 STOX1 DCHS1 OR7A5 UNC80 TRPV2 MARCHF9 WNT9B OR4C45 RHOBTB2 NRG1 MAGEB3 RIMS2 UGT2B28 CDON FHIT ARHGEF7 RBBP4 CKB SACS SIGLEC16 PUM1 AJM1 CALCR USP35 CMYA5 BIRC2 SIGLEC15 MADD OR51B5 SRSF1 CHRM4 CYB5A FOXO4 HADHB UBE2E1 CLUH KCP KCNIP2 ANO1 AVL9 OR4E2 ZBTB47 RBMXL2 HOXD8 OR6F1 HERPUD1 PEX5L POLE STAMBPL1 NFRKB NUP210L BTBD7 SAXO6 GH1 RPS6KA4 ZNF609 EFCAB5 ASXL1 ATAD2 ATP1B2 TRIOBP SLC68A1 ANK2 FOLH1 SH3PXD2B CORIN ATP13A3 KCNE5 GLB1L3 LMOD2 SCAF8 EMCN DMTN SCARB1 SORL1 NSMCE1 FNDC3A MAP3K1 RBM33 ZSCAN10 DNAJC4 IL1R1 PLEC SZT2 PCNT CALCRL P2RY11 DAGLB ZNF281 WWC2 TNFRSF11B TAOK3 SLFN12L NDUFA10 HTR1A NAALADL1 FGD3 COPS5 PSME3 INF2 SEMA4D ZNF528 CRAT INTS8 PLPPR2 PELP1 ZFP28 ETFA NPHP3 SLITRK1 PXDN ATOSB GLIPR1L2 CDC50B TBX10 ARID1B CYP8B1 COG5 ABAT ENDOD1 ZRANB1 NFAM1 CMTM2 IL17RB IGSF3 CRYM TUBGCP4 CNTLN NFX1 TRIM45 CARMIL2 GRIP2 STK10 FAM227A GRIN3A SCARA3 SOX11 ZFAT GAL3ST2 CD5 WDR54 CTNS SPACA3 STAP2 ZNF365 TCF15 USP51 CLPB COL2A1 SALL4 SFPQ CATSPERT TRIML1 EGR4 GPR68 NEB FOXP1 COL16A1 NCOA7 CDC7 UQCRC1 FSTL1 RGS8 NOX5 SLC8B1 BLZF1 CR1 C6orf132 ANTXR2 DGKZ TMEM121B VPS13C RAD54L2 SLC43A2 PGM3 FAM217B MTHFSD ACTL7B CCDC9B ZFP1 CHDH TRRAP CLIP3 UBR3 COMP CDH26 FUCA2 RAD9B DSG2 KIF16B GOLGA5 P4HA3 OLFML1 PLAAT5 GRTP1 CAPN13 AMBRA1 XPOT C6orf89 DCHS2 XIRP2 FUZ ASAH1 RUNX2 OR4C11 ITGBL1 ANAPC2 MRGPRX3 EMC2 CYP2S1 TMC6 NADK2 NCAPH CAMSAP1 ZNF692 AP2M1 ASH1L HNF4A USH1G PRCD BAZ2A RPH3A TINAGL1 PRDM16 PDE4DIP OR5AR1 MYO9B KHSRP PSG4 OMP FCHSD1 DIDO1 CNR1 ABCB9 MAST4 TMC1 GTF2A1L NRDE2 PTPN14 VSTM2B LRFN5 COL27A1 MMAB FRYL H2AZ2 SCNN1B TMEM54 ZNF319 MYOG PROZ PTPRC ACTRT3 DBX2 SDHAF3 LYPLA2 SBF1 CFHR5 UNC13D RBM5 KANK1 DLG5 KCTD18 FUT8 HDGFL2 DENND1A CFAP100 SLCO2A1 RADIL ZCCHC3 UBQLN4 FGF18 OR1J1 EXOC6 EDIL3 ZNF70 ZNF48 PRX RAG2 GUCA2A TMEM121 SAA2-SAA4 ELK1 PARD6G IGFALS TRIM65 PRR14 ROR1 THSD7B ITPRID1 NR5A1 PKD1L1 LDB2 HIVEP1 GAS6 PDLIM2 RPL11 C2CD2L ATG13 CD177 KCNA1 ANTKMT FN1 WNT7B DENND4A HDAC4 TLE2 MYRIP GRIA2 SLN SVOPL CASP8 DRC10 OLFML2A ARHGEF3 RPAP2 TMEM40 ITGA10 TTLL9 PTPN21 BCL6B OR2T27 DOCK9 OARD1 CEP135 ZFPM1 SHTN1 TLK1 EPS15L1 LPO DDX54 NPHS1 EPM2A XAB2 IL17RE GOLPH3L NELFE SYTL2 EIF4ENIF1 FAM50B MIS18BP1 DIS3L2 SAE1 IL10RA DYRK3 MXD3 AHRR SOCS2 FANCA MDK STIP1 LYZL2 TMTC4 SLC39A4 PCSK7 ZFPM2 VCF1 RPL23A DENND2C BTBD1 COL15A1 COL22A1 PTPRK CCDC177 LPP SAMD3 CD55 GSX2 KCNH7 DCST2 PDCD11 RP1L1 CCR10 PTK2 HLA-B ARL8A DTX4 PRICKLE2 CPEB2 BHMT2 CD2BP2 EMSY ARAP2 KCNH4 NRXN1 ENKUR MTRF1 PASK FAXC PRDM6 DAPK1 MRPS30 RAD18 PCDHB8 INHBA FAM186A AMIGO1 RBM47 RUBCNL NOTCH1 OGDH TRAF7 TMC2 LAMC1 PRDM5 PSMC3 PPT1 PPM1M FOXC2 ACTR8 SPTAN1 HLCS SGK2
Column: ncomms12072-s2.xlsx-UH1T1-Gene
Caption: Supplementary Data 1Somatic mutations (SNVs and InDels) found in syCRCs

Genes (63): FBXL13 HIVEP3 BSG EIF2B1 UNC13A SLC6A13 SLC12A8 SCN10A KIF21B BBOX1 DNAJB1 PRKCQ FERMT3 ZEB2 MAMLD1 PLG SRRM2 CIMIP5 COL6A3 ADAMTS14 CCNA1 LCT DENND4C FNBP4 NFATC1 ACACB FFAR1 PKD1L2 ADIG ADGRD2 L1CAM ZNF654 PAN2 KCNC1 CUEDC1 CAPN12 TMEM60 TXNRD1 BAIAP3 CHD3 CORO1A PXDNL COL6A2 APC ANKK1 GATD1 UBE4A CLEC10A POLRMT SLC35F3 TGM6 CARD11 ZNF648 RBMXL3 CACNA1B SYNE1 GRAP2 CSTF1 SCN1B PXDN PREX1 ADRM1 USP47
Column: ncomms12072-s2.xlsx-UH1T2-Gene
Caption: Supplementary Data 1Somatic mutations (SNVs and InDels) found in syCRCs

Genes (1553): SPECC1L MEGF8 MYOF ANKRD34C MORC2 IKBKE FAM163A STRN3 MSI2 USP40 ATP6V0D1 MDGA1 FRMD5 MAP1S BEGAIN KIF19 MRGPRE C1QTNF6 FHIP2B RGS5 NAV1 WDR87 WDR37 SHC1 MCM3 COA8 DGKK STK25 PPIL2 SULT1C4 CENPK MATCAP1 PRKCG APOE HDAC11 KRT35 P4HA1 OBSCN XYLT2 LHCGR KCNQ3 HM13 SSX2IP LAMA1 DAPK3 PRCP STIMATE OR51E2 SUSD4 SLF1 DCAF5 AKAP6 SLITRK2 HUNK MTMR4 FOXF1 FOXRED1 CATSPER2 KANSL1 CLDN15 NCAN NRXN3 MPC2 OR9K2 TSPYL6 SCML1 AP2A1 TMED4 MAP1B HROB HYDIN TSNAX OGA THEMIS2 ART1 HSPBAP1 SPACA6 TRPC4 TMED9 SUPT20H KAT5 GALC THSD7B MTCH1 DNAAF3 FN1 UNC13D SCARA5 TJP3 MYPN COLEC11 DDX31 SF3B1 DNAJC11 ARHGEF11 ADAMTS9 FGF2 SEMG2 OR6B3 KAT8 YWHAZ SPTBN4 APBB1 CNPY1 KSR1 DLL1 SYNJ2 KIF14 METTL17 PLXNB3 L1CAM TPTE CILP2 RTN1 STAB1 SBNO1 DNAH7 PPFIBP2 RCN3 MYH9 RABEP2 SP100 RAI1 RPGR CCDC125 BCAS3 FRMD8 SIM1 ACTN4 SBK3 NINL CLSTN2 NUDT8 TRUB2 TBC1D25 MAPK11 TAFA5 CRYBB1 METTL25B PDE4D ANKLE1 DNASE1L1 SLC15A1 DOP1B PCDHA7 ZNF431 SPECC1 ADAMTS1 TSSK2 BAHCC1 CPXM2 ZBTB18 ACTN3 TOPAZ1 CCDC88C PTH2R AMBN ZFTRAF1 TEX11 PPP2R2C GPATCH2L SEPTIN4 ELOVL4 EEF1G DLL3 NUP85 MAP1A ZNF142 ARID1A EPCIP MZF1 MARK4 PCSK4 CMSS1 SMIM35 STXBP2 TIGAR DLEU7 DOCK1 LENG8 EMILIN1 PRB1 ANKRD23 CENPV MEF2C FAT4 GTPBP1 EGR1 PRUNE2 PROM1 RIMS4 AGT SLC22A15 YEATS2 MSLN BCL9 MOSPD3 OR4Q3 NTNG1 PIGW CASZ1 SMG1 UBE2S ELFN1 PLEKHH2 IGDCC4 GAA FOLH1 MSANTD1 SLC1A6 FAM228B OSBPL6 FLCN NRXN1 CDRT15L2 NCAM1 DAP3 VWA3B GTF2F1 PTGES2 CYP4V2 SGO2 OVCH2 TTN CLUH ALOX15 SLC15A4 SPOCK2 PRSS37 LRRFIP2 MAGEA1 GRB14 TRPV6 APOBEC3H CRACD SEL1L2 SCN10A RAPGEF5 UPK3A CPS1 ARHGEF9 PECR KIFC2 VWC2 OPA3 SHANK3 EDIL3 ESF1 MECOM MYO10 RAD9A ACBD4 TSPAN14 EYS SLC26A7 HGS TIE1 ARHGEF5 SIX5 KCNH8 FAM186B ACAD9 SP9 USP42 HIVEP1 SRL SEMA6A NRDE2 PLEK2 CYLD COMMD3 LENG1 CCSER1 CHRM3 PTS FERMT3 MAGT1 AP4B1 TNFSF13 IGF2R GOT1 ORC4 PHYKPL CTSW GPR161 EYA2 PHACTR1 CLASP2 TMSB4X RHCG CMYA5 PROCR DIDO1 TRIP10 KDM6B PPM1N ZNF830 MROH7 PHKA2 HOXB9 GABRR1 C2CD3 TRIM56 EPHB2 ZBTB7B SP110 ELFN2 ABCC4 MTCL3 SH2D7 CLEC17A BEND7 TNPO1 N4BP2 ASPNAT AVPR1A COL27A1 THNSL1 UNKL HJURP GTF3C1 ABCA4 ZNF609 LRRC8D TBX2 CDK10 TANGO2 B3GNT9 WNT9B IRX4 DNMT1 ABHD4 PATL1 PLEKHF1 PTPN6 TJP2 SYNPO2L TRIM67 CDC73 ELF1 MYBPC1 TUT1 TAGLN3 POLA1 LTBP3 ADAMTSL4 ADGRL2 NOD2 DENND4B OTOF KCNA4 ENDOV CABP4 PRKDC SYN3 ZNF440 PLIN4 WNK2 EAPP OASL LRRN2 GRIP2 GMFB PES1 GPKOW CATSPERT GDF7 ZNF628 PTF1A AFF1 HLA-DQB2 PBRM1 NPDC1 DNM3 CENPT DEPP1 ABCC1 SLC25A29 LARP7 BPTF TTC39A ZFHX4 BAZ1B TBR1 ZNF878 C5orf22 GAK IQGAP1 ZNF644 GMPR RABGAP1 ADPRS PLIN1 HAGH TCF7L2 PSMD14 MT1F ZYX CYB5R3 DDX21 PSPC1 BCL11A TECPR2 FAM216A EHD2 CBLL2 TLK1 SCRN2 BCAR3 ADGRF4 RABGGTA IL11 FLYWCH1 PAN2 CSDE1 PPP1R12B SLC2A14 SFI1 SLC2A5 EVPL ADCY9 RASGEF1A ROR2 PLAAT1 COPA TAGAP PLD3 ANKRD9 JMJD1C CDC42EP1 KIF2A SPNS2 PADI2 FAM47A INTS3 EPRS1 VSTM2B PTGS2 CTPS2 VDAC1 CDCA7 TMC2 MYH3 IFFO2 PRR11 OR1D5 CENPA PLG RPAIN KIF26B HNF4A SGSH HPS1 RPL30 NLRP12 AKAP8 CLPSL1 TNS3 C2CD4D SMC1A MBD6 SPDL1 CFAP90 BICRAL MTMR3 ARFGAP3 PRTFDC1 TCL1B NTF3 TNFAIP3 C1QC CHCT1 LRRC75B MFSD6 GAL3ST1 RPS6KA5 BLVRA KRT13 RBFOX2 LPAR6 CYP2E1 GALNT1 KIFC3 SLC16A2 DCSTAMP SCEL PRPF6 PLXNA1 PIK3R4 SHKBP1 XKR7 AXIN2 ETFB CDH4 ANKIB1 ZNF292 TYRO3 ADH4 TRPV4 NCOR2 QPCT UHMK1 SATB2 PREX1 RERE HECTD1 RECK IGSF9B SPEG NMT2 GRIN2B ETV1 PTDSS1 AASDHPPT TOP1MT RNF145 TTC17 JCAD LMF1 CEP128 ZNF506 SSBP3 CCDC136 PNPLA7 FNIP2 ADM2 NTNG2 PLA1A SHMT2 TENT4B PRDM9 GPBAR1 ERBB2 IL1R1 KLHL33 LBX2 SLC7A7 PRODH2 ALB NCKIPSD KRT222 AMOTL2 TSEN2 CUX2 ZFP64 PHEX NBN ZBTB2 DNAH10 OR4E2 PDXP KCNG1 RAB14 ST8SIA1 TCF4 PLA2G5 RCC1L PTDSS2 EFTUD2 DPY19L1 FBXO47 TNS2 CFAP46 DNMT3A C4A IRAG1 HERC1 GSK3B WDR72 CNOT6L SEL1L3 PAPOLB EPHA5 SPPL3 KDM5C DOK7 GPRIN2 ESPL1 CSMD3 GRM1 MRC1 SCAND3 DMD BBS9 H2AC25 ACSL6 BCORL1 DDX25 FMC1-LUC7L2 SPEF2 CUBN RAD54L PCSK5 SARS2 PHC3 DDA1 ARSJ ARHGEF4 GFAP RTL8A VCPKMT POGZ ELAVL2 PTN LMNA LMNTD2 CTNNA3 ADCY5 SPART LPIN3 SON RPL23A NACC1 LAIR1 CPNE5 HDAC10 ECHDC2 FAM163B C19orf47 CSMD2 GPT2 RASA3 RFXANK ATP8A2 SALL2 MACROD2 VPS36 KLK9 ADAM12 HDAC5 C1S TMEM183A MUC2 OVCH1 ALMS1 LCORL USH1C C3 AARS2 CARD8 MRPL38 PRPF3 SULF2 CHD3 LDOC1 TCF20 NFIX LTO1 BIVM-ERCC5 KCNA6 SMCO3 HK3 GIMAP6 ZFR REXO1 TMPRSS11A SLC32A1 XRCC5 DENND5B MFSD8 TYK2 RYR1 PAXBP1 RAB39B SCN5A SPINK5 PRR12 LAMA4 TNPO2 MTFP1 SOX14 DCLK2 S1PR2 USP34 NPC1L1 SHISA6 ADGRL1 SHOX2 VAV1 PATE1 PCIF1 JRK ATP11C PTPRF TOX2 ACAD10 CNTNAP2 SCNN1D URB1 CDC42EP4 NIM1K HS3ST3A1 TSNARE1 CAMK2N1 EBP FGD1 ATP13A1 ZNF467 NWD2 CA4 AGBL3 MED24 EZR OR8U3 PROZ FAM53A PRICKLE2 ERBB3 PPP1CA HELZ2 SMARCA4 PALM3 ZNF45 TSPEAR PRKACB TTYH2 PAPPA FBXO5 PLOD1 SLC7A2 INTS5 UBAP2L CACNA1C DNAH14 REM1 THBS4 AEBP1 CNTROB NCKAP1L VSIG2 ITIH4 UNC79 MEF2D KLHL10 CDH10 EHD1 RADIL FAM20B PDE4C BOLL GIGYF1 CYTH1 SMG8 DLX1 ABCG8 PPARD NFE2L1 ARF1 APOB QTRT1 PJA1 C8A CEP68 TTC7A IRS1 PSME4 SSH1 KIF13A UBXN7 ITPRID1 FERMT2 RAG1 ARAP1 RBP3 ENKD1 CDC42BPA EPHB3 RUNDC3A MDK ZNF618 NPHP4 MARCHF11 SETD1A SEH1L SSBP4 EPHA10 CDC25B ZBTB7A KCNK12 PDE4A STAB2 DOK6 MED14 PPT1 NEB CGB1 GALNT11 FRMD6 FLNC EDC4 RTN2 NEK8 VCX2 KLHL17 SLC1A4 UPK1A RASEF APEX2 DPYD CHD1L RAB3IL1 PIWIL1 CXorf51A ARHGAP6 KAT6B EFHC2 ARHGAP1 PDE4DIP DIXDC1 ATF2 PDXDC1 WWC3 TSKS LLGL2 CELA1 GMPPA AKR1D1 UFD1 OR51I1 HCN4 COPS6 TDRD12 RANBP3 ZSCAN18 PACRG ZEB2 FHOD3 EPHA6 FZD8 DLG5 FAM13C APC2 MEI1 FNBP1 ENO3 FEZ1 ARHGAP40 MAGEC1 HKDC1 GLP2R MFGE8 DBX1 CASR GMEB2 TXNL4B SH3BGRL2 REX1BD ADAM8 ING5 HSPG2 POLR1G AKIP1 RAB11FIP1 HEATR4 FRG2C DRC2 NPR1 CIROZ MTARC1 USP24 ANTXR2 WNK4 KIT DRAM1 YOD1 RPE65 BACH2 GLI2 PPFIA3 NRDC KRT5 COL8A2 C2orf42 ADRM1 PAPLN RAB1B SERGEF ADAM30 KDM5A CTSD OR8K3 CASC3 PTPRB ZNF268 DDX50 SLC27A5 CTR9 SRCAP STAT5B RGS9BP RNPEPL1 CIT TRRAP CTU2 SLIT1 C21orf58 PAMR1 BLM MYOM3 NFKBIE AMOT BEST2 LUC7L3 NUP155 PLAAT4 GRIK3 INHBA SLC5A8 PTCHD3 CLMN ZNF507 ANGPT2 PLEC OSGIN1 GSDMA UBN1 AGBL5 VCP FOXD3 KREMEN1 MFRP NR4A3 POR DYRK2 WDFY4 PITPNA SIKE1 C3orf18 MBNL1 IL20RB MSC TMEM202 CRISPLD2 HIRA ZNF721 PER3 ATP10A CLCA2 TARS3 MTREX CRTC2 KDM5B SOX11 EVC CPNE6 TMEM25 MAPK15 CAPRIN2 CYP11B2 TRIM9 STMN4 TECTA FBN3 TICRR CMKLR1 PPIP5K1 ZIK1 SIDT1 MCM2 CAPN2 ITPR3 ADGRF3 POMT2 PRLHR KRTAP24-1 DLGAP2 MSH3 TUBG1 CLCN2 PEAR1 EIF4E1B CCNE1 MPPE1 TIAM1 MAST2 DCST2 TARS2 TMEM97 DGKI EBF3 GNAS AKAP3 SND1 TRPV2 EVI5L CEP250 CHRDL2 ZYG11B CPN1 SLCO6A1 EXOSC1 SLCO2A1 FOXP1 SACS OGG1 FMN2 CENATAC ARID5B FGF13 RBM4B CWC25 A2ML1 PCLO BRWD3 ASCC1 LIG1 PRRC2B AHCYL1 MN1 FSIP2 STAT5A TBC1D26 ATP2A3 PDE10A CFAP57 RALGAPB SORBS2 RNF128 COL1A2 REPIN1 ZNF704 ACHE CARD6 BORA BSDC1 UNC45B ZSWIM6 FAM227A CHST1 CRLF1 LRP2 ANKDD1A HOXD8 PCDH12 DNAAF8 FRMPD1 SORT1 ACVR2A BSPH1 EHD4 SLC25A23 GSTA3 ILF3 MEX3B CELF4 PCSK6 SLC11A1 MAST4 CST1 MATR3 SDR39U1 NKX2-4 ERBB4 PLCD3 STON2 PDP1 PARM1 GPR50 CD163L1 USP22 CECR2 ATXN1 AGAP2 HCFC1 SSC5D ANKS1B IPPK BATF2 RBMS2 C11orf58 C22orf15 CPT2 SCN3A RAET1G TKT SNTN IDH2 PPM1H CRYBG2 CSRNP1 PSORS1C2 ITGA11 COL5A1 PYCR3 ZMAT2 MCF2L2 HYAL2 CRH RHAG SECISBP2L RIT2 IFT140 WDR13 MATK SMG9 SPATA2L ST3GAL3 CENPF SNX17 KCNG4 ARID3A NKX2-1 TRAM1 CD82 DOCK3 NPEPL1 MARK1 CHD1 SMYD3 SYCP2 SYCE2 KIAA0586 GTF2H2 HAUS3 PLA2G4E ZC3H6 PRPSAP2 ARHGEF6 NXF2 DRG1 TOPBP1 ATP4B ATP10B LRRIQ1 GPR173 UBQLNL BMP1 SUPT4H1 FGD6 STK32A TMEM79 RPS6KB1 SENP1 ACTC1 PLP1 PASK BSCL2 CPLX3 DDI2 BAZ2A REEP4 RIOK2 TGM3 SLC4A3 C1QL3 POM121L2 INPP5E WDR83 OR6K6 CRYGC ALK GABBR2 PKDREJ MDC1 PRELP PCDHGA7 NYAP1 SHISA9 PUS7 CA10 LAMA3 CRX TBX20 TRAF5 EIF4G2 ITGB4 ANKRD28 B4GALNT4 GRHL3 NR1D1 IQSEC3 ANO2 DDX56 CBX4 BRSK1 GAS2L2 TAF5 SYNGR3 GRK4 SRRM2 ARAF SHROOM4 DNAH1 LINGO2 CSHL1 TUSC3 CPNE7 DISP3 MIPEP SEC31B DRD4 ASIC4 DAB2IP FYTTD1 ATP6V1H NUDT10 SLC38A3 HEXD B4GALNT1 UMOD TANGO6 PWP2 PICK1 MON1A UHRF2 CACNA1H ZNF816 DDX49 HECA PLEKHN1 CAMK2B AGRN PHF23 PCNX1 TRIP12 PAX5 TP53 CYP11A1 CDH23 CIP2A FRY YY2 TRMT9B PROSER1 RGL2 FILIP1 RND1 PRKG2 ANKRD18B GALR2 CRAT DGAT1 LMNTD1 MELTF KIF1A GATD1 SLC41A3 CSPG4 NOG CCNF KLK7 KATNAL1 NEMF RAB31 COL6A2 RFNG PISD WDR77 PAXIP1 NLRP4 EPS8L1 MYL2 CDADC1 PLA2G12B STK10 TUBA4A EMSY PDLIM7 SGK1 ME3 NPAP1 NCBP2 USP33 ACKR5 SEC16A FAT2 SZT2 EGR4 BNIPL RASAL1 LRP1 TET3 PHF8 MRPL54 AMPD2 TRAPPC10 HOXC12 FRMPD2 KPNA3 CSNK1G3 CETN1 OR1S2 COL16A1 ADGRA1 GLG1 ARHGAP24 MND1 CAMTA2 SFRP5 TRIO OIT3 HSPA13 MCHR1 RRBP1 SPEM2 VRK2 ACSM5 ARID4A DOT1L TSHZ2 MIA SLITRK1 CUX1 VTI1A RXFP3 IGFLR1 GPSM3 PACSIN3 RAB37 UBL3 LRRK2 ATAD2 GALNT7 NT5M USP20 KCNMA1 SYNGR2 RAPGEF3 LSG1 NCALD TEAD2 TCP1 POLQ ARHGAP17 DNASE1L2 COL25A1 CIZ1 TAPT1 PTPRD MYD88 B4GALNT3 APBA3 LVRN RP2 NUP210L NES PPFIA4 EXOC6B APCDD1 VDAC2 PKP3 OSBPL7 MUC4 MRPL16 FAM135B ABCC6 TANC2 BMPER DMBX1 B3GNT7 ARHGAP35 PYCR1 KLHL12 ZXDB RABEP1 SVIL SORCS2 SLC9A8 MICAL3 CARD10 TYW5 KBTBD4 GPM6B TENT5B WNT1 ACAN PPP6R2 MTFMT RP1 MON1B PIDD1 INSR TPSAB1 PHF20L1 COL18A1 RASSF7 PITPNM1 PDE9A ARHGEF17 COG2 CFAP47 TM4SF18 PLK3 PKN3 ESYT2 CCT8 PRDM15 PLXNB1 FUOM MMP25 FFAR2 FAM78A BEST1 WDR97 RSF1 LRIG3 PRRC2C CETN3 SLC6A18 RPS6KA6 AKAP13 TRIM49B APBB2 AHCYL2 BLTP3B CCDC33 BHLHE22 COL13A1 RELN DTX4 NEFM ARL10 CAMTA1 POLR2C ZNF835 ZNF180 TXN2 KDM4A PAQR6 DNASE2 OSBPL10 ZNF536 RAMP1 PNPLA6 EP400 KCNC1 PKD1 PRSS38 EGFL6 SYK BRME1 KIFBP DTHD1 BRPF1 SEZ6L2 PI15 OPRK1 ADCY1 CHORDC1 DPP6 SUGCT CHPT1 CNNM4 ADGB HTR5A CDH24 PYGO1 EXOC3 PPP3CA FAM47B TTYH3 KSR2 CLCN1 RIN1 WAPL B3GALT4 RALGDS RAB2B ESR1 ITGAE HUWE1 VAV2 ITGAV CDK5 EIPR1 CD244 P2RY11 CNTLN CGREF1 SLCO5A1 LRRC7 GAS7 GIT1 SPCS1 COL4A2 GNA12 BLOC1S6 UBR5 ANKRD26 VWF ZNF517 RAB11FIP3 VARS1 SERPINC1 OR10P1 NOSTRIN POFUT1 SULT6B1 CLIC6 BIN1 ZSCAN20 TNFAIP2 SNED1 LTC4S KMT5B ARHGEF16 NAV3 BLNK ARHGAP30 OSBPL3 RBM12B GLS2 GTF3C4 NAE1 GPR143 HK1 FNDC1 MYO16 WNK3 NGRN PLB1 PREPL DLGAP5 MED23 AMOTL1 PCDHB15 CCDC154 WDR55 SMAD4 SURF6 ADCY7 STPG1 PLXNB2 SANBR MEIS1 SLC35A5 ATG9A SP8 PGR UMODL1 SMOC2 TSPOAP1 AXIN1 SMG6 KCNV1 ZMYM4 GPR19 MIDEAS RWDD3 CREB5 MIB2 DIP2C UBE2E1 NUP214 NXF3 ECD CYB5R2 HSD11B2 WDR62 TMEFF2 ZBTB45 CTNND2 TMEM98
Column: ncomms12072-s2.xlsx-UH2T1-Gene
Caption: Supplementary Data 1Somatic mutations (SNVs and InDels) found in syCRCs

Genes (498): USP7 TJP1 C1QTNF4 MEGF6 LHFPL1 AAR2 PCDHA12 STK11IP SYNDIG1 NAALADL1 TSPYL2 CLIP2 ANGEL1 LSR CD3G ANKIB1 CAMSAP3 RCN3 PCDHGC5 BICD2 PDLIM7 CIMIP2B SALL3 KIAA1614 CNP SYT17 CREB3L4 HYDIN ZNF367 KRT84 PDXP GALNT8 SEC14L6 IRF2 POMGNT2 TBP TSPYL4 LRP10 SCN5A ANKRD53 NAGA ECSIT NR1I2 COL6A2 COL5A1 TRMT61A POU4F2 SSH1 BUD23 HR SLC39A4 MPP2 CCRL2 CCDC85C C2CD2L IER3IP1 DENND4B SNX29 PPP1R26 WRAP53 R3HCC1 ZNF236 GPR101 HDAC5 DTYMK LAIR1 ABCA2 GEMIN4 KRT81 KDM5C SMARCA2 RASD2 AARS1 B3GNT3 URB2 DVL3 NOTCH4 JCAD LHX9 RYR1 FGFR1 POLK SHANK2 MYH11 L1CAM AQR SHROOM2 MYO18B MRAP TPPP PCDH10 GBF1 ZNF786 LZTR1 RBM15B BTNL9 NIBAN1 SGSH ST6GALNAC4 PCSK4 DBH PCDHA8 INPP5B MAMDC4 NELL1 COLEC12 BRF1 KCNH3 ZBTB8B AMBRA1 LRP8 GNA11 CCDC157 SCARA5 SH2D6 FHIP2B MTG1 INTS1 SPINT1 SOX11 PCED1B OLIG2 CPXM2 PSD2 TEAD1 MIER2 MDN1 NT5M TYK2 UBN1 CCND1 MARVELD3 PRSS12 PLA2G4E PRDM15 CAMTA1 ZNF469 RPTOR UHRF2 EHMT2 TELO2 GAL3ST1 ZNF532 XPO6 PAQR9 ANKRD42 LILRB4 RIPK4 PKDREJ SF3A2 INPP4B NOS1 PTGS2 TUBGCP3 KRTAP10-7 CACNB3 RNASET2 TBC1D2 FBXO17 KRTAP4-4 FAM78B LIPH CAPN13 FLNB CCDC88B CBLN1 ACAD10 JMJD1C IGFN1 SMPD1 ZNF320 ADAP1 GDF5 C2CD4D ATP9A VPS4A FLNC NKTR HSF5 INSR ADAMTS5 ZNF687 ADCY6 TNK1 ZBED4 DNAH17 TRAPPC9 CNNM2 RNPEPL1 PYGM GFUS NRAP MUC17 PHRF1 NSMF NUTM1 NDUFB10 SLC25A11 VRTN FBXL18 DIRAS1 PCDHAC2 DISP2 GRIN2A LRP5 SZT2 URI1 SLC7A7 TEX261 H2AC12 OPRM1 KIF1B PLP2 CXXC5 PYDC1 RPL3 CAMK2B TIGD2 TCF19 TASOR2 NEFL FMNL1 ID4 CDH23 RREB1 LILRB5 CDH1 FBXW5 RABGAP1L CHRNA10 SMIM24 SLC47A1 CNNM4 AEBP1 RTL5 LARGE1 ECPAS ANGPT2 RBM14-RBM4 PLCH1 KCNV2 MPRIP EXTL3 TEPSIN SERPINB3 STING1 PPRC1 AMIGO3 ATP11A SEMA4D MED12L ZNF618 SETD5 CELSR2 GPR52 N4BP2L2 TRIM7 PRKCG PXDN TMEM183A CYP4F8 CLSTN1 SELENOO TNNC2 TCF20 FHIP1A SIRPB1 POU3F2 FAT4 WNT4 FAT1 PSMC1 CYP17A1 FANCM PCDH17 ATP6V1B1 GMCL2 MOCOS ATG9A MAGEA6 PLCL2 HNF1B ZNF217 DCHS1 ATG4B WFIKKN2 CT55 CASP2 CD47 SYN3 TRUB2 LMTK1 OSBPL6 TECPR2 LRP4 INVS TUBGCP6 SH3PXD2A ACAP1 SKOR1 MYO1H LITAF NECAB2 RMC1 MEGF8 GUCY1A1 ADAM17 PIK3CG PISD CER1 RNF220 FES KRTAP6-2 PROCR SUPT20HL2 MICAL1 PDE9A CASZ1 ZNF575 SPATA31D1 AHDC1 EEF2 GUCA1A CCT5 SLC2A9 FLT4 ESR1 TRERF1 ISM2 MAPK8IP3 SMOX RPRM MAPRE3 PWP2 MC5R SGSM3 LIMK1 DTX3 KCNJ9 IQGAP3 MBTPS1 SARM1 DOP1B PLD2 ZYX HSF1 SLC8A2 CASS4 ANKRD40CL AGTRAP MEIS2 HDAC4 KCTD15 TMEM145 BRSK1 GRIN2D GCM1 ZNF789 ARID1A TMEM230 ODAD1 FBXO44 TP53 CD27 TIAM1 SLC18A3 VPS9D1 EPHB2 ABCB8 PPAN TRAK1 NCS1 NUGGC KLHL25 SDK1 FBXO30 EPHA2 KLHL35 HBP1 ZC3HC1 KRT12 FERMT2 PATZ1 BAHD1 VPS36 SPTBN4 ABLIM2 KLC1 CHRM4 ADRA1D TACSTD2 WDR90 PRSS53 ARL4D SPINK5 NFATC1 NEFH ZNF324B SOX17 TTC24 PCOLCE2 PIK3R2 CYP8B1 EPHA4 RPS6KA4 UBE2H SLC9A8 CHFR SYNE1 ATAD3B CHRNA2 CELSR3 VIPR1 AOAH RYR3 UGT8 CCDC88C KCNMA1 CHST2 CDH4 CTRC SFRP2 HOXC13 ACADVL LHFPL5 GARNL3 COL6A3 CFB GABBR1 VAMP5 FASN ANKRD30B MYO18A UBAP1 CD248 CCR7 NCALD TMC6 ACHE TBCD SMPDL3B MYO15A EYS SOX7 HTR7 GRIN1 SLC35A2 TIMP1 SPNS3 DHRS7C YARS1 CYP1B1 CALML3 C8B MYRIP WFS1 SDK2 GRIK3 OSBPL5 TTC21A LOXHD1 DIP2C AVIL PI4KA PCDHGC4 MSR1 RBMXL3 METTL13 SYT6 ATG2A TSSK2 CPT2 CCDC28B ACADS SPIDR MPND PGAP6 NCK2 ARK2C AGRN ASH1L JAKMIP1 ZRSR2 PLB1 CCDC40 TRIM3 ARHGEF11 CTTN SPSB4 GFI1B RNF157 MTUS1 GALNT14 CTCF SLC2A7 HOMEZ MRTFA RGS12
Column: ncomms12072-s2.xlsx-UH2T2-Gene
Caption: Supplementary Data 1Somatic mutations (SNVs and InDels) found in syCRCs

Paper: PMC4935966 (part 4 of 5)
